Paper: PMC10662448
Gene lists read by software from the paper's tables and supplementary files (Rummagene). Names were converted to human gene symbols, whatever the organism studied; row order is not kept.

Column: 41467_2023_43263_MOESM12_ESM.xlsx-S9-Note
Caption: ribosomes suggested that eS12 was absent in sKO ribosomes. The initial cryoEM dataset included 45**9**  Supplementary Data 9
Genes (70): FAU, RPL10, RPL10A, RPL11, RPL12, RPL13, RPL13A, RPL14, RPL15, RPL17, RPL18, RPL18A, RPL19, RPL21, RPL22, RPL23, RPL23A, RPL24, RPL26, RPL27, RPL27A, RPL28, RPL29, RPL3, RPL30, RPL31, RPL32, RPL34, RPL35, RPL35A, RPL36, RPL37, RPL37A, RPL38, RPL39, RPL4, RPL41, RPL5, RPL6, RPL7, RPL7A, RPL8, RPL9, RPS10, RPS11, RPS12, RPS13, RPS14, RPS15, RPS15A, RPS16, RPS17, RPS19, RPS2, RPS20, RPS23, RPS24, RPS25, RPS26, RPS27, RPS27A, RPS28, RPS29, RPS3, RPS3A, RPS4X, RPS6, RPS7, RPS8, RPSA
